Gene lists read by software from the paper's tables and supplementary files (Rummagene). Names were converted to human gene symbols, whatever the organism studied; row order is not kept.

Genes (92): CCKBR CCR4 CD27 CHEK1 CHRNG COL4A2 COX4I1 CREB1 CTLA4 CTSE CYC1 DNM1 DUSP2 ELK1 EXOC4 F2 FBXW11 FZD7 GNAS GUCY2F H2AC4 HLA-DRB4 IFNA21 IFNK ITGA8 ITGAM ITGB6 ITGB8 JMJD7-PLA2G4B KIR2DL3 KRAS MAD2L2 MAOB MAP2K1 MAP2K7 MAP3K1 MAP3K7 MAPK1 MAPK13 MASP1 MAVS MET MGST2 MT-CO2 MT-ND1 MYC MYD88 NFKB1 NRG1 OR10Q1 PCBP1 PDGFD PEX10 PFKM PGS1 PIK3CG PIK3R3 PLA2G1B PLA2G4A PLA2G4E PLA2G6 PLCG2 PLIN1 PNPT1 POLR1A PPP2CB PPP3CA PRKAG3 PTEN PTPN11 PYDC1 RAC1 RALB RIPK1 RPLP0 RRM2 SAT1 SEC61B SMAD2 SOS1 SOS2 TAS2R9 TCF7L2 TOMM40 TPO TUBB3 UGT1A5 UGT2B15 UGT2B7 VEGFB WNT7B XDH
Column: cas0105-0537-sd5.xls-Table_S2-A-Unnamed_51
Caption: Gene sets of the KEGG pathway, STAT3, NF-κB and PI3K/Akt

Genes (91): CCR5 CD38 CD40 CHEK2 CNOT9 CNR1 COL4A4 COX4I2 CREB3 CTSF DNM1L DUSP3 ERBB2 ESAM F11R F2R FZD8 GSK3B GUK1 H2AC6 HLA-DRB5 IFNA4 IFNW1 IGF1 ITGA9 ITGB1 ITGB7 KCNMA1 KIR2DL4 LAMA2 LEF1 LIPE MAP2K1 MAP2K2 MAP3K1 MAP3K3 MAP3K8 MAPK14 MAPK3 MASP2 MGST1 MGST3 MITF MT-CO3 MT-CYB MT-ND2 MYH1 NCF1 NFKB1 NFKBIA NRG2 OR10R2 PDGFRA PEX11A PFKP PHF5A PHOSPHO1 PIK3R1 PIK3R5 PLA2G2A PLA2G4B PLA2G5 PLTP POLR1B PPP2R1A PPP3CB PRKCA PRKCQ PTGDS RAC1 RAC2 RALBP1 RELA RIPK3 RPLP1 RRM2B SAT2 SEC61G SMAD3 SOS2 STK4 SYNJ1 TOMM40L TP53 TRPM5 TSHB UGT1A6 UGT2B17 UXS1 VEGFC WNT8A
Column: cas0105-0537-sd5.xls-Table_S2-A-Unnamed_52
Caption: Gene sets of the KEGG pathway, STAT3, NF-κB and PI3K/Akt

Genes (84): CCR6 CD40LG CNR2 COL4A6 COX4I1 COX5A CREB3L1 CREBBP CTSG DNM2 DUSP4 F11R FGD1 FXYD2 FZD9 GNAI1 H2AC7 HPRT1 HRAS IFNA5 IGF1R IL10 IL11 ITGAV ITGB2 ITGB8 KCNMB1 KIR2DL5A LMNA MAP2K1 MAP2K3 MAP3K2 MAP3K5 MAPK1 MAPK8 MBL2 MET MGST2 MT-ND3 MYH10 NCF2 NFKBIA NGF NRAS NRG3 OR10S1 PDGFRB PEX11B PGAM1 PIK3R2 PIKFYVE PISD PLA2G2C PLA2G4E PLA2G6 PLRG1 POLR1C PPARA PPP2R1B PPP3CC PRKCB PTGES PTPN11 RAC3 RAF1 RALGDS RIPK2 RPLP2 SERPINB5 SKIC2 SLC12A2 SMAD4 SMS SPI1 SYNJ2 TBK1 TGFA TP53 TSHR UGT1A1 UGT1A7 UGT2B28 VEGFD WNT8B
Column: cas0105-0537-sd5.xls-Table_S2-A-Unnamed_53
Caption: Gene sets of the KEGG pathway, STAT3, NF-κB and PI3K/Akt

Genes (85): CCR7 CD70 CHP2 COX4I2 COX5B CREB3L2 CREBBP CRHR1 CTSH CUL1 DNM3 DUSP5 FGD3 FLNA GLG1 GNAI2 GSK3B H2AC8 IFNA6 IL10RA IL11RA IMPDH1 INS ITGB1 ITK KCNMB2 KIR2DS1 KIT LAMA1 MAP2K2 MAP2K4 MAP3K3 MAPK1 MAPK10 MAPK11 MAPK9 MGST3 MT-ND4 MTREX MYH11 NCF4 NCK1 NFKBIB NOS2 NRG4 NTRK1 OR10T2 PDGFA PEX11G PGAM2 PIK3R3 PIP4K2A PLA2G10 PLA2G2D PLA2G5 PLAT PLCB1 PLCG1 POLR1D PPARD PPIE PPP3R1 PRKCG PTGES2 RAF1 RAP1A RB1 RBL1 RELA RHOA RPS10 SERPINE1 SRM STAT3 STING1 SUGT1 TCF7 TCIRG1 TP53 TPI1 TUBB6 UGT1A10 UGT1A8 UGT2B4 WNT9A
Column: cas0105-0537-sd5.xls-Table_S2-A-Unnamed_54
Caption: Gene sets of the KEGG pathway, STAT3, NF-κB and PI3K/Akt

Genes (83): CCR8 CHRM1 CLCF1 COX5A COX6A1 CREB3L3 CRHR2 CRK CTSK DBF4 DUSP6 EEA1 FGF1 FLNB GNAI3 H2AC11 HLA-A IFNA7 IL10RB IL1A IMPDH2 ITGB3 ITPR1 JAM2 JUN KCNMB3 KIR2DS3 KITLG LAMA2 MAP2K6 MAP3K1 MAP3K4 MAPK1 MAPK10 MAPK11 MAPK12 MET MT-ND4L MYH13 NCK2 NFKB1 NLRX1 OR10V1 PAK1 PDGFB PEX12 PGAM4 PIAS1 PIK3CA PIK3R5 PIP4K2B PLA2G12A PLA2G2E PLA2G6 PLAU PLCB2 PLCG2 POLR1E PPARG PPIH PPP3R2 PTEN PTGIS RAP1B RB1 RBL2 RELA RPS11 RXRA SESN1 SKIC3 SMAD2 STAT5A TAB1 TCF7L1 TJP1 TREX1 TUBB8 UGT1A1 UGT1A3 UGT1A9 UGT2B7 WNT9B
Column: cas0105-0537-sd5.xls-Table_S2-A-Unnamed_55
Caption: Gene sets of the KEGG pathway, STAT3, NF-κB and PI3K/Akt

Genes (85): CCR9 CHRM2 CNTF COX5B COX6A2 CREB3L4 CRKL CSH1 CTSL DUSP7 E2F1 EGF FGF10 FLNC H2AC12 HCLS1 HLA-B IFNA8 IL11 IL1B ITGB4 ITPA ITPR2 JAM3 KCNMB4 KIR2DS4 KRAS LAMA3 LEF1 MAP2K7 MAPK1 MAPK10 MAPK11 MAPK12 MAPK13 MAPK3 MDM2 MT-ND5 MYBPC3 MYH14 NFAT5 NFKB1 NFKBIA OR10X1 OTUD5 PAK2 PDGFC PEX13 PGK1 PIAS2 PIK3CB PIKFYVE PIP4K2C PLA2G12B PLA2G2F PLAUR PLCB1 PLCB3 PLCG2 POLR2A PPIL1 PPP3CA PRKACA PTGS1 RAF1 RAPGEF1 RBX1 RELA RPS12 RXRA RXRB SESN2 SKIC8 SMAD2 SMAD3 STAT5B TAB2 TCF7L2 TJP2 UGT1A10 UGT1A4 UGT2A1 WAS ZBP1 ZIC2
Column: cas0105-0537-sd5.xls-Table_S2-A-Unnamed_56
Caption: Gene sets of the KEGG pathway, STAT3, NF-κB and PI3K/Akt

Genes (80): CDC42 CHRM3 CNTFR COX6A1 COX6B1 CREB5 CSF1R CTSG CTSV DUSP8 E2F2 EGFR FGF11 FLT1 H2AC13 HLA-C HRAS IL11RA IL1R1 ITGB5 ITPR3 KIR2DL1 KIR2DS5 LAMA4 LEF1 MAP2K1 MAP3K7 MAPK10 MAPK12 MAPK13 MAPK14 MAPK3 MDM2 MGRN1 MT-ND6 MYH15 MYH6 NFATC1 NFKBIA NFKBIB NME1 OR10Z1 PAK3 PDGFD PEX14 PGK2 PIAS3 PIK3CD PIN1 PIP4K2B PIP5K1A PLA2G15 PLA2G3 PLCB2 PLCB4 PLG POLR2B PPP3CA PPP3CB PQBP1 PRKACB PTGS2 RB1 RBX1 RHOA RPS13 RUNX1 RXRB RXRG SESN3 SMAD3 SMAD4 TAB3 TCF7 TGFB1 UGT1A3 UGT1A5 UGT2A3 WASL XRN1
Column: cas0105-0537-sd5.xls-Table_S2-A-Unnamed_57
Caption: Gene sets of the KEGG pathway, STAT3, NF-κB and PI3K/Akt

Genes (77): CHRM5 CHUK COX6A2 COX6B2 CREBBP CRLF2 CSF2RA CTSO CYSLTR1 DUSP9 E2F3 EHD1 FGF12 FLT4 H2AC14 HLA-DMA IGSF5 IL12A IL1R2 ITGB6 KIR2DL2 KIR3DL1 LAMA5 LRP5 MAP2K2 MAP3K8 MAPK11 MAPK13 MAPK14 MAPK3 MAPK8 MID1 MTOR MYH2 MYH7 NDUFA1 NFATC2 NME1-NME2 NOD1 NOS2 OR11A1 PAK4 PDGFRA PEX16 PGM1 PIAS4 PIK3CG PIP5K1A PIP5K1B PLA2G1B PLA2G4A PLCB3 POLR2C PPP3CB PPP3CC PRKACA PRKACG PROC PRPF18 RELA ROCK1 RPS15 RXRG SFN SHC1 SLC2A1 SMAD4 SNAI1 TBXAS1 TCF7L1 TGFB2 TNF UGT1A4 UGT1A6 UGT2B10 XRN2 YWHAQ
Column: cas0105-0537-sd5.xls-Table_S2-A-Unnamed_58
Caption: Gene sets of the KEGG pathway, STAT3, NF-κB and PI3K/Akt

Genes (77): CHRNA7 COX6B1 COX6C CRK CSF1 CSF3R CTSS CYC1 CYSLTR2 E2F4 ECSIT EHD2 FGF13 FN1 H2AC15 HLA-DMB IL12B IL2RA ITGB7 KIR2DL3 KIR3DL2 LAMB1 LRP6 MAP2K1 MAPK1 MAPK11 MAPK12 MAPK14 MAPK3 MAPK9 MYH3 MYL2 NDUFA10 NEDD4 NFATC3 NFKB1 NME2 OR11G2 PAK1 PAK6 PATJ PDGFRB PEX19 PGM2 PIK3CA PIK3R1 PIP5K1B PIP5K1C PLA2G2A PLA2G4B PLCB4 POLR2D PPP3CC PPP3R1 PRKACB PRKCA PRKCB PROS1 PRPF19 RIPK1 ROCK2 RPS15A SCD SHC2 SHISA5 SLC2A4 SNAI2 SOS1 STAT1 TCF7L2 TGFB3 TNFAIP3 UGT1A5 UGT1A7 UGT2B11 YWHAZ ZCCHC7
Column: cas0105-0537-sd5.xls-Table_S2-A-Unnamed_59
Caption: Gene sets of the KEGG pathway, STAT3, NF-κB and PI3K/Akt

Genes (77): COX6B2 COX7A1 CRKL CSF1R CTBP1 CTSW CYCS CYSLTR1 DRD1 E2F5 EGF EHD3 FGF14 FYN H2AC16 HLA-DOA IL12RB1 IL3 ITGB8 JAM2 KIR2DL4 KLRC1 LAMB2 MAD2L1 MAP2K2 MAP3K7 MAPK10 MAPK12 MAPK13 MAPK3 MAPK8 MKNK1 MYH4 MYL3 NCK1 NDUFA2 NEDD4L NFATC4 NFKBIA NME3 OR11H1 PAK5 PEX2 PIK3CA PIK3CB PIK3R2 PIP5K1C PKLR PLA2G2C PLA2G4E PLCB1 PLCG1 POLR2E PPP2CA PPP3R1 PPP3R2 PRKACG PRKCB PRPF3 PTGS2 RNF125 RPS16 RPS6KB1 SCD5 SERPINA1 SHC3 SIAH1 SOCS3 SORBS1 SOS2 STAT3 TGFBR1 TRAF6 UGT1A6 UGT1A8 UGT2B15 ZBTB16
Column: cas0105-0537-sd5.xls-Table_S2-A-Unnamed_60
Caption: Gene sets of the KEGG pathway, STAT3, NF-κB and PI3K/Akt

Genes (78): COX6C COX7A2 CSF2 CSK CTBP2 CTSZ CYSLTR2 DRD2 EGFR EHD4 ELOC EP300 FGF16 GRB2 H2AC17 HLA-DOB IL12RB2 IL3RA IRAG1 JAM3 JUP KIR2DL5A KLRC2 LAMA2 LAMB3 MAD2L2 MAPK1 MAPK10 MAPK11 MAPK13 MAPK14 MAPK7 MAPK9 MKNK2 MT-CYB MYH6 NCK2 NDUFA3 NGEF NHLRC1 NKX3-1 NME4 OR11H4 PEX26 PIK3CA PIK3CB PIK3CD PIK3R3 PKM PLA2G2D PLA2G4A PLA2G5 PLCB2 PLCG2 POLR2F PPP2CB PPP3R2 PRKAA1 PRKCA PRKCG PRPF31 PTPN6 RPS17 RPS6KB2 RYR2 SCP2 SERPINA5 SHC4 SIKE1 SRC STAT3 STEAP3 TGFA TGFBR2 TRIP6 UGT1A7 UGT1A9 UGT2B17
Column: cas0105-0537-sd5.xls-Table_S2-A-Unnamed_61
Caption: Gene sets of the KEGG pathway, STAT3, NF-κB and PI3K/Akt

Genes (75): ARHGAP35 COX7A1 COX7A2L COXFA4 CSF2RA CTNNA1 CX3CL1 DCTN1 DNASE2 DRD1 DRD3 ELK1 ELOB EPN1 ESPL1 FGF17 H2BC1 HLA-DPA1 IL13 IL4 KIR2DS1 KLRC3 KRAS LAMA2 LAMB4 LMNA MAP2K1 MAPK12 MAPK14 MAPK3 MAPK8 MOS MTOR MYH11 MYH7 NFAT5 NME5 NRAS OR11H6 PEX3 PIK3CB PIK3CD PIK3CG PIK3R5 PLA2G2E PLA2G4B PLA2G6 PLCB3 POLR2G PPP2R1A PRKAA2 PRKCB PRKN PRKX PRPF38A PTPN11 RELA RPS18 SERPINC1 SKP1 SLC27A1 SLC8A1 SMAD3 SOS1 SSX2IP STK11 TANK TGFB1 THBS1 TP53 TPI1 UGT1A8 UGT2A1 UGT2B28 XIAP
Column: cas0105-0537-sd5.xls-Table_S2-A-Unnamed_62
Caption: Gene sets of the KEGG pathway, STAT3, NF-κB and PI3K/Akt

Genes (74): AFDN COX7A2 COX7B COXFA4L2 CSF2RB CTNNA2 CX3CR1 DCTN2 DNASE2B DRD4 DRD5 ELK4 EPN2 FGF18 FZR1 GSK3B H2BC3 HLA-DPB1 IL13RA1 IL4R KIR2DS3 KLRD1 LAMC1 LEF1 LLGL1 MAPK1 MAPK13 MAPK7 MAPK9 MC1R MYH7B MYL6 NFATC1 NME6 NRAS NRP1 OR11L1 PDE3A PDGFA PEX5 PIAS1 PIK3CD PIK3CG PIK3R1 PLA2G2F PLA2G4D PLCB4 PLCG1 POLR2H PPP2R1B PPP3CA PRKAB1 PRKCG PRPF38B PTPN6 PTPRZ1 RAF1 RPS19 SERPIND1 SLC27A2 SLC9A1 SMAD1 SMAD4 SOS2 STAT1 TBK1 TCF7 TGFA TGFB2 TNF TNFRSF10B UGT1A9 UGT2A3 UGT2B4
Column: cas0105-0537-sd5.xls-Table_S2-A-Unnamed_63
Caption: Gene sets of the KEGG pathway, STAT3, NF-κB and PI3K/Akt

Genes (74): COX7A2L COX7B2 CSF3 CTNNA3 CXCL1 DCTN4 DRD5 EDNRA ENTPD4 EPN3 FAS FGF19 GADD45A HGF HLA-DQA1 IL13RA2 IL5 KIR2DS4 KLRK1 LAMC2 LLGL2 LMNA MAPK12 MAPK14 MAPK8 MAPKAPK2 MITF MMP2 MMP7 MYH8 MYL6B NDUFA5 NFATC2 NME7 NTN1 OR12D2 PCK1 PDE3B PDGFB PEX6 PIAS2 PIK3CG PIK3R1 PIK3R2 PLA2G3 PLA2G4E PLCD1 PLCG2 POLR2I PPP3CB PRKAB2 PRKCA PRKG1 PRPF4 PTGS2 RAC1 RAP1A RPS2 SERPINE1 SLC27A4 SLC9A6 SMAD2 SOS1 TAB1 TBKBP1 TCF7L1 TGFA TGFB1 TGFB3 TNFRSF1A TP53 UGT2A1 UGT2B10 UGT2B7
Column: cas0105-0537-sd5.xls-Table_S2-A-Unnamed_64
Caption: Gene sets of the KEGG pathway, STAT3, NF-κB and PI3K/Akt

Genes (73): COX7B COX7C CSF3R CTNNB1 CXCL10 DLG4 EDNRA EDNRB EPS15 FASLG FGF2 FUCA1 GADD45B H2BC5 HLA-DQA2 HRAS IL15 IL5RA KIR2DS5 KRAS LAMC3 MAPK3 MAPK9 MMP9 MYBPC3 MYC MYH9 MYL9 NDUFA6 NFATC3 NFKB1 NPR1 NRAS NTN3 OR12D3 PCK2 PDGFC PEX7 PGR PIAS3 PIK3R1 PIK3R2 PIK3R3 PLA2G4A PLA2G4F PLCD3 POLR2J PPP3CC PRKAG1 PRKCA PRKCB PRKG2 PRPF40A PTK2 RAC2 RAP1B RELA RPS20 SERPINF2 SLC27A5 SMAD3 SOS2 STING1 TAB2 TCF7L2 TGFB2 TGFBR1 TNFRSF1B TNNC1 TP53 TP53AIP1 UGT2A3 UGT2B11
Column: cas0105-0537-sd5.xls-Table_S2-A-Unnamed_65
Caption: Gene sets of the KEGG pathway, STAT3, NF-κB and PI3K/Akt

Genes (72): COX7B2 COX8A CTF1 CUL2 CXCL11 DNAH1 EDNRB EGFR ERBB3 FGF1 FGF20 GAA GADD45G HLA-DQB1 IBSP IL15RA IL6 KIR3DL1 LAT MAPK8 MMP14 MOS MSN MYH6 MYLK NDUFA7 NFAT5 NFATC4 NFKBIA NPR2 NTN4 OR13A1 PDE3A PDGFD PHYH PIAS4 PIK3CA PIK3R2 PIK3R3 PIK3R5 PLA2G4B PLA2G6 PLCB1 PLCD4 POLR2J2 PPP3R1 PRF1 PRKAG2 PRKCB PRKCG PRKX PRPF40B PXN RAC3 RAPGEF3 RELN RPS21 SERPING1 SLC27A6 SMAD4 SRC STAT5A TGFB1 TGFB3 TGFBR1 TGFBR2 TNF TNNI3 TP53I3 TRADD UGT2B10 UGT2B15
Column: cas0105-0537-sd5.xls-Table_S2-A-Unnamed_66
Caption: Gene sets of the KEGG pathway, STAT3, NF-κB and PI3K/Akt

Genes (72): COX7C COX8C CX3CL1 CXCL12 CYCS DNAH2 ERBB2 ERBB4 F2 FGF10 FGF21 GALC GSK3B HLA-DRA IGF1 IL19 IL6R KIR3DL2 LCK MAGI1 MAPK9 MMP2 MYH7 MYL10 MYLK2 NDUFA8 NFATC1 NFKB1 NFKBIB NT5C NTNG1 OR13C2 PDE3B PDGFRA PGR PIK3CB PIK3R3 PIK3R5 PIPOX PKP2 PLA2G4E PLCB2 PLCE1 PLCG1 PML POLR2J3 PPP3R2 PRKAG3 PRKCD PRKG1 PRPF6 PTEN RAC1 RAF1 RPS23 RPS6KA1 SDC1 SMAD5 SORBS1 STAT5B TCIRG1 TFPI TGFB2 TGFBR2 TNNT2 TP53 TP73 TRADD TRAF2 UGT2B11 UGT2B17 VEGFA
Column: cas0105-0537-sd5.xls-Table_S2-A-Unnamed_67
Caption: Gene sets of the KEGG pathway, STAT3, NF-κB and PI3K/Akt

Genes (69): COX8A CX3CR1 CXCL13 CYC1 DAPK1 DNAH3 ERBB3 F2R FGF11 FGF22 GALNS HDAC1 HLA-DRB1 IGF1R IL2 IL7 KIR3DL3 LCP2 MAGI2 MYD88 MYL12A MYL2 MYLK3 NDUFA9 NFATC2 NFKBIA NFKBIE NRAS NT5C1A OR13C3 PAK1 PDGFRB PDPK1 PIK3CD PIK3R5 PKMYT1 PLA2G5 PLCB3 PLCG1 PLCG2 PMVK POLR2K PPIL2 PRKACA PRKCE PRKG2 PRPF8 PTEN PTGS2 RAC2 RASGRP3 RPS24 RPS6KA2 RYR2 SDC2 SMAD6 SOS1 TGFB1 TGFB3 THBD TJP1 TPM1 TRAF2 TSC2 UBC UGT2B15 UGT2B28 VEGFA VEGFB
Column: cas0105-0537-sd5.xls-Table_S2-A-Unnamed_68
Caption: Gene sets of the KEGG pathway, STAT3, NF-κB and PI3K/Akt

Genes (70): COX8C CXCL1 CXCL14 DAPK2 DNAI1 ERBB4 F2RL1 FGF12 FGF23 GBA1 H2BC9 HDAC2 HLA-DRB3 IL20 IL7R ILK KLRC1 MAGI3 MAP2K1 MT-CYB MVB12A MYL12B MYL3 NDUFAB1 NFATC3 NFKB1 NFKBIB NGF NPR1 NT5C1B OR13C4 PAK2 PDPK1 PHKA1 PIK3CG PLA2G10 PLA2G6 PLCB4 PLCG1 PLCG2 PLCZ1 PLD1 POLR2L PRDX1 PRKACB PRPF19 PTK2 PUF60 RAC1 RAC3 RAF1 RELA RPS25 RPS6KA3 SDC3 SGCA SMAD7 SOS2 TGFB2 TLR2 TPM2 TRAF3 UCP1 UGT2B17 UGT2B4 VCL VEGFB VEGFC VWF ZMAT3
Column: cas0105-0537-sd5.xls-Table_S2-A-Unnamed_69
Caption: Gene sets of the KEGG pathway, STAT3, NF-κB and PI3K/Akt

Genes (67): AFDN CXCL10 CXCL16 CYC1 DAPK3 DNAI2 F2R F2RL2 FGF13 FGF3 GGA1 HLA-DRB4 IL20RA IL9R ITGA1 KLRC2 LHPP MAP2K2 MVB12B MYL2 NDUFB1 NFATC4 NFKBIA NFKBIE NGFR NPR2 NT5C2 OR13C5 PAK3 PHKA2 PIK3CA PIK3R1 PLA2G12A PLCG2 PLCZ1 PLD1 PLD2 PLK1 PLN POLR3A POMC PRDX5 PRKACG RAC2 RAF1 RARB RB1 RBM17 RBX1 RPS26 RPS6KA6 RYR1 SDC4 SGCA SGCB SMAD9 SOS1 SRC TGFB3 TLR4 TPM3 TRAF6 UGT2B28 UGT2B7 VEGFC VHL WAS
Column: cas0105-0537-sd5.xls-Table_S2-A-Unnamed_70
Caption: Gene sets of the KEGG pathway, STAT3, NF-κB and PI3K/Akt

Genes (60): BEX3 CXCL11 CXCL2 CYCS DCC DNAL1 F2RL3 FGF14 FGF4 FGFR2 GGA2 GNA11 H2BC11 HLA-DRB5 IL20RB ITGA1 ITGA10 KLRC3 MAPK1 MPDZ MYL5 NDUFB10 NKD1 NRAS NT5C3A OR13C8 PAK4 PHKB PIK3CA PIK3CB PIK3R2 PLA2G10 PLA2G12B PLD2 PLPP1 POLR3B PPP1CA PRKACA PRKAR1A PRKCA PXMP2 RAC3 RB1 RBM22 RCHY1 RPS27 SGCB SGCD SH2D2A SMURF1 SOS2 SPP1 TGFBR1 TJP1 TNF TP53 TPM4 TRIM25 UGT2B4 WASF1
Column: cas0105-0537-sd5.xls-Table_S2-A-Unnamed_71
Caption: Gene sets of the KEGG pathway, STAT3, NF-κB and PI3K/Akt

Genes (58): COP1 CXCL12 CXCL3 DNAL4 DVL1 FGF16 FGF5 FGFR3 FPR1 GGA3 GNA14 H2BC12 HLA-E IL21 ITGA11 ITGA2 KLRC4 MAPK3 MT-CYB MYL7 NDUFB2 NKD2 NRAS NT5E OR13C9 PAK1 PAK6 PALS1 PHKG1 PIK3CB PIK3CD PIK3R3 PLA2G12A PLA2G1B PLPP1 PLPP3 POLR3C PPP1CB PRKACB PRKAR1B PRKCB PXMP4 RAF1 RBM25 RELA RPS27A SGCD SGCG SHC2 SMURF2 SV2A SYK TGFBR2 TRAF6 TUBA1A UGT2B7 UQCR10 WASF2
Column: cas0105-0537-sd5.xls-Table_S2-A-Unnamed_72
Caption: Gene sets of the KEGG pathway, STAT3, NF-κB and PI3K/Akt

Genes (56): CXCL13 CXCL5 DNALI1 DVL2 EIF2AK3 FGF17 FGF6 FGFR4 FPR2 GLA GNA15 H2BC13 HLA-F IL21R ITGA2 ITGA2B KLRD1 MICA MRAS MYL9 NDUFB3 NLK NT5M NTF3 OR13D1 PAK2 PAK5 PHKG2 PIK3CD PIK3CG PIK3R5 PLA2G12B PLA2G2A PLPP2 PLPP3 POLR3D PPP1CC PRKACG PRKAR2A PRKCG RBM8A RHOBTB2 RPS27L RXRA SCP2 SGCG SLC8A1 SOS1 SP1 SPHK1 SV2B TP53 TUBA1B UQCR11 VAV1 WASF3
Column: cas0105-0537-sd5.xls-Table_S2-A-Unnamed_73
Caption: Gene sets of the KEGG pathway, STAT3, NF-κB and PI3K/Akt

Genes (57): CXCL14 CXCL6 DVL3 EP300 ERN1 FGF18 FGF7 FLT1 FPR3 GLB1 GNAL H2BC14 HLA-G IL22 ITGA2B ITGA3 LGMN MAD1L1 MICB MYH1 MYL11 NDUFB4 NTF4 NUDT2 OR13F1 PAK3 PIK3CA PIK3CG PIK3R1 PKMYT1 PLA2G1B PLA2G2C PLCB1 PLPP2 PLXNA1 POLR3F PPP2CA PRKAR2B PRKCA PRKX PTEN PTK2 RBMX RNF7 RPS28 RXRB SLC25A17 SOS2 SPHK2 SV2C TCF7 TFDP1 TGFB1 TUBA1C UQCRB VAV2 WASL
Column: cas0105-0537-sd5.xls-Table_S2-A-Unnamed_74
Caption: Gene sets of the KEGG pathway, STAT3, NF-κB and PI3K/Akt

Genes (55): CXCL16 CXCL9 E2F1 FADD FGF19 FGF8 FSHB GIT1 GM2A GNAQ H2BC15 ICAM1 IL22RA1 ITGA3 ITGA4 MAD2L1 MYH10 NCF1 NCR1 NDUFB5 NTRK1 NUDT5 OR13G1 PAK4 PIK3CB PIK3R1 PIK3R2 PLA2G2A PLA2G2D PLCB2 PLK1 PLXNA2 POLR3G PPP2CB PRKCB PRKX PTDSS1 RAF1 RPS29 RXRG RYR2 SAE1 SART1 SLC27A2 SRC SYK SYNJ1 TCF7L1 TGFB1 TGFB2 THBS1 TUBA3C UQCRC1 VAV3 YES1
Column: cas0105-0537-sd5.xls-Table_S2-A-Unnamed_75
Caption: Gene sets of the KEGG pathway, STAT3, NF-κB and PI3K/Akt

Genes (56): CXCL2 CXCR1 E2F2 FAS FGF2 FGF9 FSHR GIT2 GNAS GNPTAB GPX1 H2BC17 ICAM2 IL22RA2 ITGA4 ITGA5 LTA MAD2L2 MYH11 NCF2 NCR2 NDUFB6 NTRK2 NUDT9 OR13H1 PAK6 PIK3CD PIK3R2 PIK3R3 PLA2G2C PLA2G2E PLCB3 PLXNA3 POLR3GL PPP2R1A PRKACA PRKCD PRKCG PTDSS2 RELA RPS3 RPS6KB1 SF3A1 SGCA SIAH1 SKP2 SOD1 SYNJ2 TCF7L2 TGFB2 TGFB3 THBS2 TNF TUBA3D UQCRC2 VEGFA
Column: cas0105-0537-sd5.xls-Table_S2-A-Unnamed_76
Caption: Gene sets of the KEGG pathway, STAT3, NF-κB and PI3K/Akt

Genes (52): CXCL3 CXCR2 E2F3 FGF20 FGFR1 GABBR1 GAPDH GNPTG GRIN1 GRK1 H3C1 ICAM3 IL23A ITGA5 ITGA6 MCM2 MT-ND1 MYH13 NCF4 NCR3 NDUFB7 NFYA NTRK3 OR13J1 PAICS PAK5 PIK3CG PIK3R3 PIK3R5 PLA2G2D PLA2G2F PLCB4 PLXNB1 POLR3H PPP2R1B PRKACB PRKCE PRKX RIPK1 RPS3A RPS6KB2 SF3A2 SGCB SKP1 SOD2 TGFB3 THBS3 TNF TP53 TUBA3E UQCRFS1 VAV1
Column: cas0105-0537-sd5.xls-Table_S2-A-Unnamed_77
Caption: Gene sets of the KEGG pathway, STAT3, NF-κB and PI3K/Akt

Genes (53): CXCL5 CXCR3 EGF FGF21 FGFR2 GABBR2 GNAQ GNS GRIN2A GRIN2B GRK4 H3C2 ICOS IL23R ITGA6 ITGAM MCM3 MT-ND2 MYH14 NDUFB8 NFAT5 NFYB NOX1 OR14A16 PAPSS1 PDCD1 PDK1 PIK3R1 PIK3R5 PLA2G2E PLA2G3 PLXNB2 POLR3K PORCN PPP2R5A PRKACG PRKCG PTEN RAF1 RPS4X SF3A3 SGCD SHC1 SKP2 TGFBR1 THBS4 TNF TNNC1 TRAF1 TUBA4A UQCRH VAV2 XDH
Column: cas0105-0537-sd5.xls-Table_S2-A-Unnamed_78
Caption: Gene sets of the KEGG pathway, STAT3, NF-κB and PI3K/Akt

Genes (52): CXCL6 CXCR4 EGFR FGF22 FGFR3 GABRA1 GRIN1 GRIN2C GRK5 GRM5 GUSB H3C3 ICOSLG IL24 ITGA7 ITGB3 MCM4 MT-ND3 MYH15 NDUFB9 NFATC1 NFYC NOX3 OR14C36 PAPSS2 PDK1 PIK3CA PIK3R2 PLA2G2F PLA2G4A PLXNB3 PPARD PPP2R5B PRIM1 PRKX PTPRC RAC1 RAF1 RPS4Y1 SF3B1 SGCG SHC2 SMURF1 TCF7 TGFBR2 TNC TNFRSF10A TNNI3 TRAF2 TUBA8 UQCRHL VAV3
Column: cas0105-0537-sd5.xls-Table_S2-A-Unnamed_79
Caption: Gene sets of the KEGG pathway, STAT3, NF-κB and PI3K/Akt

Genes (51): CXCL9 CXCR5 EGLN1 FGF23 FGFR4 GABRA2 GRIN2A GRIN2D GRK6 H3C4 HAP1 HEXA IL26 ITGA4 ITGA8 KIT MCM5 MT-ND4 MYH2 NDUFC1 NFATC2 OCLN OR14I1 PDE10A PDIA3 PIK3CA PIK3CB PIK3R3 PLA2G3 PLA2G4B PLXNC1 PPP2CA PPP2R5C PRIM2 RAC1 RAF1 RB1 RELA RPS5 SF3B6 SHC3 SLC8A1 SMURF2 TCF7L1 THBS1 TNFRSF10B TNN TNNT2 TRAF3 TUBAL3 UQCRQ
Column: cas0105-0537-sd5.xls-Table_S2-A-Unnamed_80
Caption: Gene sets of the KEGG pathway, STAT3, NF-κB and PI3K/Akt

Genes (50): CXCR1 CXCR6 EGLN2 FGF3 FN1 GABRA3 GRIN2B GRK7 GRM1 H3C6 HDAC1 HEXB IFNL2 ITGA6 ITGA9 KITLG MCM6 MT-ND4L MYH3 NDUFC2 NFATC3 OR14J1 PDE11A PECAM1 PIK3CB PIK3CD PIK3R5 PLA2G4A PLA2G4E PPP2CB PPP2R5D PPP3CA PSME1 RAC2 RELA RIPK1 RPS6 RPS6KA1 RRM1 SF3B2 SHC4 SOCS1 TCF7L2 TGFB1 THBS2 TNFRSF10C TNR TPM1 TRAF4 TUBB
Column: cas0105-0537-sd5.xls-Table_S2-A-Unnamed_81
Caption: Gene sets of the KEGG pathway, STAT3, NF-κB and PI3K/Akt

Genes (48): CXCR2 DOCK2 EGLN3 FGF4 GABRA4 GIT1 GRIN2C GRM5 H3C7 HDAC2 HGS HGSNAT IFNL3 ITGA8 ITGAV MCM7 MT-ND5 MYH4 NDUFS1 NFATC4 OR1A1 PDE1A PIK3CA PIK3CD PIK3CG PKLR PLA2G4B PLA2G5 PPP2R1A PPP2R5E PPP3CB PSME2 RAF1 RPS6KA2 RPS7 RRM2 SF3B3 SOCS3 SOS1 SPP1 TGFB2 THBS3 TNFRSF10D TNXB TPM2 TRAF5 TUBB1 TYR
Column: cas0105-0537-sd5.xls-Table_S2-A-Unnamed_82
Caption: Gene sets of the KEGG pathway, STAT3, NF-κB and PI3K/Akt

Genes (49): CXCR3 ELMO1 EP300 FGF5 GABRA5 GNA12 GRIN2D GRPR H3C8 HIP1 HLA-A HYAL1 IFNLR1 ITGA9 ITGB1 MDM2 MME MT-ND6 MYH6 NDUFS2 NRAS OR1A2 PDE1B PIK3CB PIK3CG PIK3R1 PLA2G4E PLA2G6 PPARGC1A PPP2R1B PPP3CA PPP3CC PSME3 RPS6KA3 RPS6KB1 RPS8 RRM2B SF3B4 SOS2 STAT1 STUB1 TGFB3 THBS4 TNFRSF1A TPM3 TRAF6 TUBB2A TYRP1 VTN
Column: cas0105-0537-sd5.xls-Table_S2-A-Unnamed_83
Caption: Gene sets of the KEGG pathway, STAT3, NF-κB and PI3K/Akt

Genes (49): CXCR4 EPAS1 FGF6 FGR GABRA6 GNA13 GSK3B H3C10 HLA-B HRH1 HTT IDS IFNL1 ITGAL ITGB3 MS4A1 MYC MYH7 NDUFA1 NDUFS3 OR1B1 PAK1 PDE1C PIK3CD PIK3R1 PIK3R2 PLA2G5 PLCB1 PPP1CA PPP2R5A PPP3CB PPP3R1 RFX5 RPS6KA6 RPS6KB2 RPS9 SF3B5 SRC SRD5A2 SYVN1 TAB1 TK1 TNF TNFSF10 TPM4 TUBB2B VWF WNT1 XIAP
Column: cas0105-0537-sd5.xls-Table_S2-A-Unnamed_84
Caption: Gene sets of the KEGG pathway, STAT3, NF-κB and PI3K/Akt

Genes (48): CXCR5 ELOC ERBB2 FGF7 FOXO3 GABRB1 GNG12 H3C11 HLA-C HRH2 HSD17B10 IDUA IFT57 IL2RA ITGAM ITGB4 MYH7B NDUFA10 NDUFS4 OR1C1 ORC1 PDE2A PIK3CA PIK3CG PIK3R2 PIK3R3 PLA2G6 PLCB2 PPP1CB PPP2R5B PPP3CC PPP3R2 RFXANK RPSA SCIN SPDYA SRSF1 STAT5A TAB2 TCF7 TFRC TK2 TNNC1 TP53 TTN TUBB4B WNT10A ZFYVE16
Column: cas0105-0537-sd5.xls-Table_S2-A-Unnamed_85
Caption: Gene sets of the KEGG pathway, STAT3, NF-κB and PI3K/Akt

Genes (47): ARHGAP35 CXCR6 ELOB ETS1 FGF8 GABRB2 GNAI1 H3C12 HLA-E HTR2A IDE IGF2R IL2RB ITGAV ITGB5 ITPR1 MYH8 NDUFA11 NDUFS5 OR1D2 ORC2 PDE3A PIK3CB PIK3R1 PIK3R3 PIK3R5 PLCB1 PLCB3 PPP1CC PPP2R5C PPP3R1 PTK2 RFXAP RSL24D1 SPDYC SPHK1 SRSF10 STAT5B TBK1 TCF7L1 THPO TNNI3 TRADD TUBB3 TXNRD1 WNT10B ZFYVE9
Column: cas0105-0537-sd5.xls-Table_S2-A-Unnamed_86
Caption: Gene sets of the KEGG pathway, STAT3, NF-κB and PI3K/Akt

Genes (42): EDA FADD FGF9 GABRB3 GNAI2 GSN H4C1 HLA-F HTR2B IL1B IL2RG ITGB1 ITGB6 LAMP1 MYH9 NDUFA2 NDUFS6 OR1D4 ORC3 PDE3B PIK3CD PIK3R2 PIK3R5 PLCB2 PLCB4 PLCG1 PPP1R3A PPP2R5D PPP3R2 RAC1 SPHK2 SRSF2 TAP1 TCF7L2 TGFA TICAM1 TNF TNNT2 TRAF2 TRAF6 TXNRD2 WNT11
Column: cas0105-0537-sd5.xls-Table_S2-A-Unnamed_87
Caption: Gene sets of the KEGG pathway, STAT3, NF-κB and PI3K/Akt

Genes (42): EDA2R FAS FGFR1 GABRD GNAI3 H4C2 HLA-G HRAS HTR2C IL3 ITGB2 ITGB7 ITPR1 LAMP2 MYL10 NDUFA3 NDUFS7 OR1D5 ORC4 PDE4A PIK3CG PIK3R3 PLCB3 PLCG1 PLCG2 PLD1 PPP1R3B PPP2R5E PRKACA RAC2 SRSF8 SYK TAP2 TGFA TICAM2 TPM1 TPO TRIM32 TYMP UBA52 WNT16 XIAP
Column: cas0105-0537-sd5.xls-Table_S2-A-Unnamed_88
Caption: Gene sets of the KEGG pathway, STAT3, NF-κB and PI3K/Akt

Genes (39): COXFA4 EDAR FASLG FGFR2 GABRE GNB1 H4C3 HRAS HTR4 IL3RA INS ITGB7 ITGB8 ITPR2 LAMP3 MYL12A NDUFS8 OR1E1 ORC5 PDE4B PIK3R1 PIK3R5 PLCB4 PLD2 PPP1R3C PPP3CA PRDM4 PRKACB RAC3 SRSF3 TAPBP TIRAP TP53 TPM2 TRIM37 TUBB6 TYMS VASP WNT2
Column: cas0105-0537-sd5.xls-Table_S2-A-Unnamed_89
Caption: Gene sets of the KEGG pathway, STAT3, NF-κB and PI3K/Akt

Genes (37): COXFA4L2 EGF FGF1 FGFR3 GABRG1 GNB2 H4C4 HSPA1A HTR5A IL4 INSRR ITGB8 ITPR3 JUN LAPTM4A MYL12B NDUFV1 OR1E2 ORC6 PDE4C PIK3R2 PLCG1 PPP1CA PPP1R3D PPP3CB PRKACA PRKACG PRKCD RASA1 SRSF4 TLR1 TPM3 TRIP12 TUBB8 UCK1 VAV1 WNT2B
Column: cas0105-0537-sd5.xls-Table_S2-A-Unnamed_90
Caption: Gene sets of the KEGG pathway, STAT3, NF-κB and PI3K/Akt

Genes (35): EGFR FGF10 FGFR4 GABRG2 GNB3 H4C5 HSPA1B HTR6 IL4R IQGAP1 JAM2 KDR LAPTM4B MYL2 NDUFA5 NDUFV2 OR1F1 PCNA PDE4D PIK3R3 PLCG2 PPP1CB PPP3CC PRKAA1 PRKACB PRKX PSEN1 RGS3 SRSF5 TLR2 TPM4 UBA1 UCK2 VAV2 WNT3
Column: cas0105-0537-sd5.xls-Table_S2-A-Unnamed_91
Caption: Gene sets of the KEGG pathway, STAT3, NF-κB and PI3K/Akt

Genes (35): EPO FGF11 FLNA GABRG3 GNB4 H4C6 HSPA1L HTR7 IL5 IQGAP2 JAM3 LAMA1 LAPTM5 MYL5 NDUFA6 NDUFV3 OR1G1 PDE5A PIK3R5 PKMYT1 PPP1CC PPP3R1 PRKAA2 PRKACG PRKCA PTPN11 PTTG1 RHOA SRSF6 TLR3 TTN UBA2 UCKL1 VAV3 WNT3A
Column: cas0105-0537-sd5.xls-Table_S2-A-Unnamed_92
Caption: Gene sets of the KEGG pathway, STAT3, NF-κB and PI3K/Akt

Genes (34): EPOR FGF12 FLNB GABRP GNB5 H4C7 HSPA2 IL5RA IQGAP3 ITPKA L1CAM LAMA2 LGMN MYL7 NDUFA7 OR1I1 PDE6A PLCG1 PLK1 PPP1R12A PPP3R2 PRKAB1 PRKCA PRKCB PRKN PTTG2 RAC1 RHOD SRSF7 TLR4 UBA3 UMPS WAS WNT4
Column: cas0105-0537-sd5.xls-Table_S2-A-Unnamed_93
Caption: Gene sets of the KEGG pathway, STAT3, NF-κB and PI3K/Akt

Genes (35): FAS FGF13 FLNC GABRQ GNG10 H4C8 HSPA6 IL6 ITGA1 ITPKB LAMA3 LIPA MYL9 NDUFA1 NDUFA8 OR1J1 PARK7 PDE6B PLCG2 PPP1R12B PRICKLE1 PRKAB2 PRKCB PRKCG PRKCQ PRKDC RAF1 RBX1 RND1 SRSF9 TLR5 UBA6 UPB1 WASF1 WNT5A
Column: cas0105-0537-sd5.xls-Table_S2-A-Unnamed_94
Caption: Gene sets of the KEGG pathway, STAT3, NF-κB and PI3K/Akt

Genes (36): FASLG FGF14 FOS GABRR1 GNG11 H4C9 HSPA8 IL6R ITGA10 ITPR1 LAMA4 M6PR MADCAM1 MYL11 NDUFA10 NDUFA9 OR1J2 PDE6C PINK1 PPP1R14A PPP3CA PRICKLE2 PRKACA PRKCD PTK2 PTPN6 PTTG1 RAP1A REC8 ROBO1 SLU7 TLR6 UBA7 UPP1 WASF2 WNT5B
Column: cas0105-0537-sd5.xls-Table_S2-A-Unnamed_95
Caption: Gene sets of the KEGG pathway, STAT3, NF-κB and PI3K/Akt

Genes (35): FGF16 GABRR2 GADD45A GNG12 H4C11 IGF1R IL6ST ITGA11 ITPR2 LAMA5 MAG MAN2B1 NDUFA2 NDUFAB1 NRAS OR1J4 PDE6D PPID PPP3CB PRKACA PRKACB PRKX PTK2B PTPRC PTTG2 RAP1B ROBO2 RPS6KA1 SMNDC1 TLR7 UBE2A UPP2 VEGFD WASF3 WNT6
Column: cas0105-0537-sd5.xls-Table_S2-A-Unnamed_96
Caption: Gene sets of the KEGG pathway, STAT3, NF-κB and PI3K/Akt

Genes (36): FGF17 FLT1 GADD45B GALR1 GNG13 H4C12 IL2RA IL7 ITGA2 ITPR3 LAMB1 LPL MANBA MPZ NDUFA3 NDUFB1 OCLN OR1K1 PDE6G PPP3CC PRKACB PRKACG PTK2B PTPN11 RAD21 RAF1 RAPGEF1 ROBO3 RPS6KA2 SDHA SNRNP200 TLR8 UBE2B UPRT WASL WNT7A
Column: cas0105-0537-sd5.xls-Table_S2-A-Unnamed_97
Caption: Gene sets of the KEGG pathway, STAT3, NF-κB and PI3K/Akt

Genes (35): COXFA4 FGF18 FLT3 GADD45G GALR2 GNG2 H4C13 IL2RB IL7R ITGA2B LAMB2 LHCGR LRP1 MCOLN1 MPZL1 NDUFB10 OR1L1 PARD3 PDE6H POLR1H PPP3R1 PRKACG PRKAG1 PXN RAF1 RASGRP1 RB1 RELA ROCK1 RPS6KA3 SDHB SNRNP27 TLR9 UBE2C WNT7B
Column: cas0105-0537-sd5.xls-Table_S2-A-Unnamed_98
Caption: Gene sets of the KEGG pathway, STAT3, NF-κB and PI3K/Akt

Genes (33): COXFA4L2 FGF19 FLT3LG GALR3 GNA12 GNG3 H2AC18 IL2RG IL9 ITGA3 LAMB3 MAPK1 MFSD8 NCAM1 NDUFB2 OR1L3 PARD6A PDE7A PPP3R2 PRKAG2 PRKCA RAC1 RBL1 RELA RHOA ROCK2 RPS6KA6 SDHC SNRNP40 SOS1 TNF UBE2D1 WNT8A
Column: cas0105-0537-sd5.xls-Table_S2-A-Unnamed_99
Caption: Gene sets of the KEGG pathway, STAT3, NF-κB and PI3K/Akt

Paper: PMC4317839 (part 3 of 5)
